Source: Rummagene, which extracts columns of genes from supplementary tables. Genes are given as human symbols even where the study used another organism, and not in the table's order.

Genes (687): A2M, AARS1, ABCC1, ABI3BP, ACAA2, ACAN, ACLY, ACSL4, ACTA2, ACTB, ACTN1, ACTN4, ACTR1A, ADAM10, ADAM9, ADH5, ADK, AFM, AFP, AGRN, AHCY, AHCYL2, AHNAK, AIDA, AKAP12, AKR1B1, AKR1C3, ALCAM, ALDH18A1, ALDH1L2, ALDOA, ALPL, AMY1A, AMY2A, ANGPTL6, ANPEP, ANTXR2, ANXA1, ANXA11, ANXA2, ANXA4, ANXA5, ANXA6, ANXA7, APOB, APOE, APOM, APPL2, ARF4, ARHGAP1, ARHGDIA, ARPC1A, ARPC1B, ASPH, ATL3, ATP1A1, ATP1B3, ATP2A2, ATP2B1, ATP2B4, ATP5F1A, ATP5MG, ATP5PO, B2M, BASP1, BGN, BMP1, BST1, C1QTNF3, C4A, C5, CACNA2D1, CAD, CALD1, CALM1, CALR, CALU, CANX, CAP1, CAPN5, CAPNS1, CAPZA2, CARM1, CAV1, CAVIN1, CBR1, CCBE1, CCDC80, CCN1, CCN2, CCT4, CCT5, CCT6A, CCT8, CD151, CD248, CD276, CD44, CD47, CD55, CD59, CD63, CD81, CD9, CD99, CDC50A, CDH11, CDH13, CEMIP, CFL1, CFL2, CHMP1A, CHMP2A, CHMP4B, CKAP4, CLIC1, CLIC4, CLTC, CLU, CNP, COL11A1, COL12A1, COL1A1, COL1A2, COL21A1, COL3A1, COL4A1, COL4A2, COL5A1, COL5A2, COL6A1, COL6A2, COL6A3, COLEC10, COLGALT1, COMT, COPA, COPS5, CORO1C, COX5B, CPNE1, CPNE2, CPNE3, CPNE8, CPQ, CSPG4, CSRP1, CTNNA1, CTNNA3, CTNND1, CTSB, CTSD, CYB5R3, CYBRD1, CYCS, CYFIP1, CYFIP2, DARS1, DCD, DCN, DDAH2, DERA, DLD, DLST, DMBT1, DNAJC13, DPYS, DPYSL2, DSTN, DYNC1H1, DYNC1LI1, ECM1, EDIL3, EEF2, EGFR, EHD1, EHD2, EHD3, EHD4, EIF3A, EIF4A2, EIF5B, ELMO1, EMILIN1, EML2, ENAH, ENDOD1, ENG, ENO1, EPB41L2, EPHA2, EPHA4, EPRS1, ERLIN1, ERLIN2, ERP29, ERP44, ESAM, ESD, ESYT1, ETFB, EZR, F2, FABP3, FAP, FARP1, FASN, FAT1, FBLN1, FBN1, FERMT2, FGB, FH, FHL1, FHL2, FLNA, FLNB, FLNC, FLOT1, FLOT2, FN1, FSCN1, FST, FSTL1, FTH1, FYN, FZD2, G6PD, GALNT2, GANAB, GAPDH, GBA1, GDI1, GDI2, GFPT1, GJA1, GLG1, GLIPR2, GLRX, GLS, GNA11, GNA13, GNAI1, GNAI2, GNAI3, GNAQ, GNAS, GNB2, GNB4, GNG12, GPC1, GPHN, GRN, GSN, GSTO1, GSTP1, H1-5, H2AC20, H2AC4, H2AX, H2AZ1, H2BC21, H2BC5, H3C1, H3C15, HADHA, HAPLN1, HAPLN3, HBA1, HECTD3, HEG1, HGD, HGFAC, HK1, HLA-A, HNRNPF, HNRNPH1, HNRNPK, HNRNPM, HRNR, HSD17B12, HSD17B4, HSP90AA1, HSP90B1, HSPA1A, HSPA2, HSPA5, HSPA8, HSPB1, HSPB6, HSPD1, HSPG2, HTRA1, HYOU1, IARS1, ICAM1, IDH1, IDH2, IGF2R, IGFBP7, IGSF8, IL1RAP, IMMT, IPO5, IQGAP1, ITGA1, ITGA11, ITGA3, ITGA4, ITGA5, ITGA6, ITGA7, ITGA8, ITGAV, ITGB1, ITGB3, ITGB5, ITIH2, JCHAIN, KCTD12, KIDINS220, KIF5B, KPNB1, KRAS, KRT1, KRT10, KRT13, KRT14, KRT15, KRT16, KRT2, KRT31, KRT34, KRT36, KRT5, KRT74, KRT85, KRT86, KRT9, LAMA2, LAMA4, LAMA5, LAMB1, LAMB2, LAMC1, LAMP1, LDHA, LDHB, LGALS1, LGALS3BP, LGALSL, LHFPL2, LIMS1, LMAN1, LMAN2, LMNA, LOX, LOXL2, LOXL3, LPP, LRP1, LRPPRC, LRRC17, LRRC32, LTF, LYN, MACROH2A1, MAMDC2, MAP1B, MAP2K1, MAP2K2, MAPK1, MARCKS, MASP1, MATN2, MCAM, MDH1, MDH2, MEGF10, MEP1A, MFAP5, MFGE8, MMP14, MRC2, MRGPRF, MSN, MT-CO2, MT1M, MTHFD1, MVP, MYDGF, MYH14, MYH4, MYH9, MYL6, MYLK, MYO1B, MYO1C, MYO1D, MYOF, NAV1, NBEAL2, NCAM2, NCEH1, NCKAP1, NECTIN2, NID1, NID2, NME2, NOTCH2, NOTCH3, NPC1, NPEPPS, NPTN, NRAS, NRP1, NSF, NT5E, NTN4, NUCB1, NUCB2, OIT3, OTUB1, OXCT1, P4HA1, P4HB, PABPC1, PACSIN3, PAFAH1B1, PALLD, PAPPA, PARP4, PARVA, PARVB, PCK2, PCOLCE, PDCD6, PDCD6IP, PDGFRB, PDIA3, PDIA4, PDIA6, PDLIM5, PEA15, PEBP1, PFKP, PFN1, PGAM1, PGD, PGK1, PGM3, PHB2, PHGDH, PIP4K2A, PKHD1L1, PKM, PLAU, PLAUR, PLEC, PLEK, PLEKHB2, PLOD1, PLOD2, PLSCR3, PLXNB2, PLXND1, PODXL, POSTN, PPA1, PPIA, PPIB, PPP1CB, PPP2R1A, PPP2R2A, PPP6C, PRDX1, PRDX2, PRDX3, PRDX4, PRKCSH, PRNP, PRSS23, PSAT1, PSMA1, PSMB5, PSMB7, PSMC1, PSMC3, PSMD2, PSME1, PTGFRN, PTK7, PTP4A2, PTPRC, PTTG1IP, PTX3, PVR, PXDN, PYGB, PZP, QSOX1, RAB10, RAB14, RAB1A, RAB1B, RAB21, RAB23, RAB27A, RAB2A, RAB32, RAB35, RAB3D, RAB4A, RAB5A, RAB5B, RAB5C, RAB6A, RAB7A, RAB8B, RAC1, RAC2, RALA, RAP1A, RAP2B, RAP2C, RCN1, RDH11, RDX, RECK, RELN, RFTN1, RHOC, RHOG, RNH1, RNPEP, RP2, RPL10, RPL12, RPL13, RPL13A, RPL14, RPL17, RPL21, RPL26, RPL27, RPL28, RPL29, RPL3, RPL4, RPL6, RPL9, RPLP2, RPN1, RPN2, RPS14, RPS2, RPS29, RPS4X, RPSA, RRAS, RRAS2, RTN4, RUVBL1, S100A11, S100A16, S100A4, S100A6, S100A9, SBSPON, SCAMP1, SCAMP3, SCARB2, SCP2, SCUBE3, SDCBP, SEC22B, SEC31A, SEPTIN11, SEPTIN9, SERPINB2, SERPIND1, SERPINE1, SERPINE2, SERPINH1, SGCD, SHMT2, SLC16A1, SLC1A4, SLC1A5, SLC25A1, SLC25A3, SLC25A6, SLC26A1, SLC29A1, SLC2A3, SLC3A2, SLC44A2, SLC7A1, SLIT3, SNTB2, SPARC, SQOR, SQSTM1, SRC, SRI, ST13, STAT1, STC2, STOM, STX12, STXBP2, STXBP3, SUCLG1, SULF1, SVEP1, TAGLN, TALDO1, TAOK3, TCP1, TFRC, TGFB1, TGFB2, TGFBI, TGM2, THBS1, THBS2, THY1, TIMP2, TIMP3, TKT, TLN1, TMED10, TMED2, TMED7, TMEM109, TMEM43, TNC, TNXB, TPI1, TPM4, TRIM47, TSPAN14, TTYH3, TUBA1A, TUBA4A, TUBB1, TUBB2A, TUBB2B, TUBB3, TUBB4A, TUBB4B, TXN, TXNDC12, TXNDC5, UBA1, UBB, UBR4, UCHL1, UGDH, UNC13D, UQCRC1, UQCRC2, UROD, USO1, USP9X, VASP, VAT1, VCAN, VCL, VDAC1, VDAC2, VDAC3, VIM, VPS4A, VTA1, VTN, WDR1, WDR48, WNT5B, YWHAB, YWHAE, YWHAG, YWHAH, YWHAQ, ZNRD2, ZYX, ZZEF1
Column: 13287_2025_4665_MOESM3_ESM.xlsx-Proteomic_Data-Unnamed_5

Paper: PMC12532472
